Paper: PMC7823236
Source: Rummagene, which extracts columns of genes from supplementary tables. Genes are given as human symbols even where the study used another organism, and not in the table's order.

Column: dgaa880.nxml--FF_Cytokine_pg_ml; dgaa880.nxml--FF_Cytokine_pg_mL; dgaa880.nxml--FF_cytokine_pg_ml
Caption: if the FF cytokines levels were correlated with FF hormones levels (Tables 9 and **10**)  Correlation Between FF Cytokines and FF Hormones in Group 1 and Group 2 With Physiological Natural CyclesIL-2IL-15G-CSFMCP-1MIP-1αMIP-1βIL-12IL-10IL-4IFN-γIL-1RaIL-8IL-9IP-10IL-7
Genes (15): CXCL10, CCL5, CCL2, IL5, VEGFA, IL17A, IL4, IL15, IL9, IL6, IL10, IL2, IL6R, IL7, IL13

Column: dgaa880.nxml--FF_Cytokine
Genes (9): IL10, IL4, IL9, CCL2, IL15, IL2, IL6R, IL7, CXCL10
